Paper: PMC9481088
Gene lists read by software from the paper's tables and supplementary files (Rummagene). Names were converted to human gene symbols, whatever the organism studied; row order is not kept.

Column: KMAB_14_2123299.nxml--Target
Caption: the complete listing of 894 INNs. The most common primary targets are listed in **Table 4**  Top targets for antibody drugsPD-1EGFRSARS-CoV-2PD-L1CD20TNF alphaHER2CD40CD19PCSK9VEGF
Genes (7): CD19, CD274, CD40, EGFR, ERBB2, PCSK9, VEGFA
